Paper: PMC9535860
Source: Rummagene, which extracts columns of genes from supplementary tables. Genes are given as human symbols even where the study used another organism, and not in the table's order.

Column: 12935_2022_Article_2701.nxml--Gene
Caption: positions and the local genes (the host genes where the SNPs occur) of the **2**  The dysregulated genes of the identified eQTL m6A-SNPs in BCaRNFT2PDSS1CENPOCRTAPBDNFABCA8KCTD12FBN1DLG2SVILRNASE4
Genes (11): ABCA8, CENPO, BDNF, RNFT2, RNASE4, FBN1, SVIL, DLG2, CRTAP, PDSS1, KCTD12
